Paper: PMC7785574
Source: Rummagene, which extracts columns of genes from supplementary tables. Genes are given as human symbols even where the study used another organism, and not in the table's order.

Column: NIHMS1615319-supplement-3.xlsx-ST4_5-Unnamed_1
Caption: affected individuals located at 4q13.3–4q25 between 75,718,547 and 109,296,917 bps (29.55cM) by PLINK software (**Supplementary Table 1**)
Genes (50): XPO7, ANKRD46, EXOC2, CGGBP1, WDR47, HDIP1, METAP1, CERS6, HDGFL3, AASDHPPT, SRP72, ANKMY2, UTP25, NUDT21, CUL3, TCP1, RPL15, GRPEL2, RNF38, PTDSS1, CSRNP2, CNOT8, GFPT1, SMAP1, PAPOLG, MRPL44, KPNA1, SSBP2, RPP30, KBTBD7, DEDD, TNPO3, PTP4A1, CEP15, POLR2B, HSPA13, RNMT, BTF3L4, ZC2HC1A, SPIN1, SCAMP1, SRPK1, DCK, VTA1, GSK3B, NCK2, FARSB, USPL1, UBE2J1, PRKAR2B

Column: NIHMS1615319-supplement-3.xlsx-ST4_5-Unnamed_6
Caption: affected individuals located at 4q13.3–4q25 between 75,718,547 and 109,296,917 bps (29.55cM) by PLINK software (**Supplementary Table 1**)
Genes (50): PTBP2, GORASP2, SLC16A14, WDR36, PLAA, SCYL2, ELOVL6, MLLT11, UGCG, CHMP7, MIOS, CEP170, B4GALT3, GNL3, IPO7, EFTUD2, LGALSL, CAND1, IPO5, FEM1B, GPRASP3, CSE1L, STX7, MAPK6, KPNA3, ACVR2A, ZNF512, OGFOD1, CREB1, CUL1, AKIRIN2, ZFP1, SAMTOR, NRAS, KPNA4, ZNF436, EDEM3, NAGK, INTS12, ZDHHC13, CDC42EP3, GOPC, RNGTT, XRCC5, EIF3M, TENT4B, CLVS1, PWP1, CEP41, YTHDF2
